Gene lists read by software from the paper's tables and supplementary files (Rummagene). Names were converted to human gene symbols, whatever the organism studied; row order is not kept.

Genes (12): ACACA, ACSS1, ALDH7A1, BLTP2, CLPB, ELAC2, GFM2, GTPBP3, ISCA2, L2HGDH, LAMC1, OBSCN
Column: evz214_supplementary_data.xlsx-Table_S5-Unnamed_1; evz214_supplementary_data.xlsx-Table_S5-Unnamed_181
Caption: RTumor, was calculated using equation (2). CDS_depth, Purity, and Ploidy were retrieved from the **Supplementary Material**  Click here for additional data file

Paper: PMC6804334
